Paper: PMC5397745 (part 2 of 2)
Source: Rummagene, which extracts columns of genes from supplementary tables. Genes are given as human symbols even where the study used another organism, and not in the table's order.

Column: 13148_2017_339_MOESM4_ESM.xlsx-termG_DMsites-Unnamed_7
Genes (1215): IL16, PI3, UXS1, FZD5, MAD1L1, EPHX1, HIF1AN, BPIFA1, LYRM2, CCND2, CD59, OSBPL5, INHBB, CRY2, BACE1, ACKR5, P3H1, TPRA1, CFAP92, TRAPPC9, SYNPO, SESTD1, CDHR4, VGLL4, CPSF4L, RIPOR2, CHIC2, RBPJ, GHRL, PFDN6, CD63, KCNAB2, GET4, PGLYRP1, AP2M1, DNMBP, CDC42EP3, PCSK5, MCTS2, CYB561A3, OTUB1, VPS39, MAPKBP1, RDX, PNPLA2, TTC21B, INHBA, POR, GPR85, MRPL24, RRAGC, TAF1B, ENO1, FLYWCH1, PELI2, PIGY, CAMP, CLEC12A, MEFV, DCAF4L1, ZSCAN25, RAD23A, EBLN2, F3, MAML3, G3BP1, BNIP3L, CYB561D1, SLC17A3, SMAD3, PIGC, ERI1, CCDC81, CYB5R2, SLC33A1, PLCH1, CD177, ZBTB2, GPX3, ANKS3, ACAP1, LTBP1, EML4, MIB2, S100A8, STK38L, WDFY3, ATF1, ZBTB20, ATL3, SH3BP5L, RCOR1, RGCC, NCLN, SLAIN2, S100A9, CCL22, IFI44L, ASB6, CPEB4, SGMS2, FBXW11, SH3BP1, CSPP1, STEAP3, TEKTIP1, TMEM52B, RAB11FIP3, ADGRL2, TBC1D23, AHCY, BOD1, FERMT3, CTBP2, BRF1, PTGIS, TENT5C, BMP10, SPEF2, TRIM16, KDM1A, CAMSAP3, GORASP2, HMHB1, JADE1, MEF2B, CACNA1B, GINS3, P4HB, PCSK1, NT5C2, APMAP, CHGA, PEX5, ADGRF5, HSPA4L, TMEM170B, TMCO1, CHCHD5, RIPOR3, DNAJC5, TTN, LRPAP1, KSR1, CLRN1, PIK3R5, AADACL3, RASAL2, SH3GL1, ARPP19, FAM133B, GIPR, CDKN1A, NDST1, CYYR1, THYN1, OVCA2, PACC1, ZBTB16, CPXM2, KIF21B, WBP1L, LPCAT1, SENP6, TOP1MT, KLHL5, LGALS2, LAIR2, PLEKHG7, PCYOX1, DENND2D, PTPN7, PREP, TREM1, GEMIN4, ZDHHC17, COL18A1, SPIN1, DCAF5, DOT1L, VPS54, VPS18, NPC1, ICE2, MED21, PIP4P2, VSIG8, ITPKB, TNFAIP8, RAB40C, TRIM71, ZNF385A, NOP10, KDM6B, KIN, TFRC, GARRE1, FHIP2A, PDCD1, SYS1, SLC39A10, KAT6B, EDN1, DRGX, UPF1, PRSS55, HRH1, SON, PDE6H, TRAF3IP2, SGPP1, HSD17B12, SMPD3, KBTBD11, MED24, DLC1, KIF2A, DGKI, SPMIP3, ITGAE, CYCS, PTPRC, SFT2D1, VPS53, BAIAP2, PTPRJ, CD200, WDR27, MLLT1, NARF, ACVRL1, COG1, CYP19A1, CPEB3, AP3M2, KY, S100A12, CTSZ, SFRP1, NR1I2, TBPL1, MDFIC, MYADM, SLC38A9, PKP2, APOLD1, ACSF2, ABCE1, NANOG, DUSP16, MGLL, CCDC88C, EPN3, LIN54, D2HGDH, TMEM8B, NECTIN3, EIF3H, GCA, PDE4D, HIPK3, TK2, ADAM11, FGR, KLF5, ATP12A, ZNF469, CPM, MICAL2, IL18, CHIT1, F12, GPR65, UBE2E3, PLEC, MYCBP2, BIRC2, HIVEP1, SLC9D1, C6orf136, CUL1, DAPP1, PACSIN2, SERPINB3, LAPTM4A, RPS6KA1, FGD4, LRRC75B, GRB10, SCIMP, ANKS1A, LGR4, GLI2, RFC2, DUSP29, TBL1XR1, PUM3, SH3BP5, IGF1R, ELOVL5, SORL1, GPR18, SETD1B, STK40, TNRC18, CUL3, SSH1, IL15, ASPHD2, AP5Z1, ENAH, SESN3, SS18L2, RXRA, RP1L1, FAM180B, MGAT5, TCTN3, JMJD6, IQGAP2, C1orf216, ARAP3, C5AR2, BPGM, CDK5RAP1, CCNL2, MSI2, ZNF800, STK35, SCARB1, RPUSD3, NOTCH4, ATP2A3, SIPA1L2, HSPA5, PRAM1, KIF5C, RGMA, TNFRSF10C, EIF4G3, LPO, IRF8, NKTR, KIF1B, MPP7, RAD51D, FOXK1, BMP1, MAB21L3, SPRYD4, CEMIP2, ZYG11A, FYTTD1, RFT1, AMFR, NUP210, FOXN3, ZNF516, CD200R1L, BRI3, SFXN1, CTSC, ERC1, CLASP1, CORO7, SOX12, OXNAD1, GSE1, COPS2, HDGF, ZNF554, GRAMD4, ARSB, KCNJ1, SMG5, NRF1, PADI2, SLC45A4, CPT1C, CSGALNACT1, NAA20, LGALS12, TP53INP2, DLK1, KAZN, SKOR1, TMEM185B, CDYL, OCIAD1, SMIM20, RCHY1, ABCC1, HAPLN4, GPR160, KARS1, VPS25, S100P, AKTIP, AHDC1, CYP7B1, TTC7B, MGAT4A, PLIN4, BST1, TMEM37, USP6NL, FBXO9, ZMIZ1, APLP2, GADD45B, SLC16A4, TANC1, AZIN1, CLEC2L, NDRG1, SCAMP1, N4BP1, SFTPD, SLC51A, TRIM10, DNAJB12, ZMYND11, TARM1, TMEM167B, NDUFAF6, MAPK8IP1, HMGN2, TRIM25, CST7, PLGRKT, TNRC6C, UBTD1, JARID2, OCLN, CEACAM6, ARID1A, SULT6B1, SKIL, SETD1A, KCNE4, CYP27C1, ODAD1, SLC36A1, NOP14, CHMP3, LYZ, KIF2C, SLC67A2, PLOD3, GPR35, ZNF500, TSGA13, CEP72, PVALEF, DPYD, FBXO34, PWP1, SYNE1, ANPEP, NHERF1, CLEC9A, VSX1, PSTPIP1, PGD, GLRX2, AP3B1, IL18R1, MROH6, PXDN, RLBP1, ACP6, TSHB, NPAS2, TACC3, DNAJB6, ZNF518A, CXCR2, NUP58, CD38, TIFA, MNDA, ROGDI, IFITM3, ZFYVE19, CEACAM8, WDR19, TPD52, AMN1, UCP3, PTP4A2, CTDP1, MME, LRRC41, DEFA4, ATP5F1A, FCER1A, LRG1, GPX5, ZNF786, ZBTB17, MRPL44, CYFIP2, GALM, CTSE, ZBTB34, EDARADD, TMEM120B, VPS28, TRAP1, LPGAT1, INPP5A, IL4R, HNRNPUL1, ZBTB47, FANCA, MAML1, CYSTM1, GRK4, PDE8B, ZBTB14, PCK2, CCDC88B, TESMIN, PLPP3, NRXN2, RAPSN, C3orf52, TIMM13, TXNDC11, CAPN13, ZHX2, ARHGAP15, PIWIL4, MAPK8IP3, EEA1, SLC46A3, SP3, ARHGAP26, GNA12, GMEB2, NKAIN2, RREB1, SLC6A6, IQSEC1, LPIN2, ARHGEF3, SLC24A4, COG3, TVP23A, SRP9, BAMBI, RAB7A, UGP2, ENC1, HSD17B2, LEFTY1, PLAAT2, SEC23B, CPNE4, AUH, G0S2, CNTRL, ACTR3, PRDM2, CHKA, ADTRP, TBC1D14, MBP, AMACR, NOTCH1, CDCA3, CBS, LCN2, PRKAR1B, MGRN1, MED8, PRKAR2A, TNKS, SLC7A7, BRD2, NLRC4, NCK2, TNFRSF17, GPD2, ZNF750, QTRT2, TTC7A, CHD7, OSGIN2, NPHP4, ANXA2, CD44, RNF220, RAPGEF2, HMGCR, CCNH, CASP10, LGALS3, SH3PXD2B, XTBD1, MYOZ3, AZU1, FXN, TRIO, NINJ2, CCDC92, SH2D4B, IAH1, KLHL8, FHIP2B, MAP2, KCMF1, ADAD2, AGPAT4, KANSL1, KCTD4, ADAM19, PSMB7, B3GNT8, PGAM1, PC, MCM2, CXCL13, LIPA, NCOR2, PFKFB3, RCVRN, PSME3IP1, SLC36A4, FAM78A, UQCRFS1, MACROH2A1, LYPD6B, CAB39L, JDP2, DDI1, TNS1, LLPH, WWOX, SNIP1, FARS2, GALNT14, SPR, PAPSS1, SLC39A5, PML, NOB1, HUS1B, ACAP2, HINFP, RNF14, FLOT1, POC5, ACTN1, TOR1A, POU2F1, CLEC7A, RNASE11, OTUD1, IL22, ADAT1, ZCCHC24, MAST4, TMEM81, MTMR3, NFKBIA, TRPM6, KRT40, RNASE10, RPS6KA2, KANSL1L, ACAD8, MPHOSPH10, TRIOBP, HNRNPR, QTMAN, MAPKAPK2, FAM76B, DRG1, VAPA, NUMA1, RFTN1, TGFBR2, CYRIB, TRIM39-RPP21, PHACTR2, CD28, ZFAND2B, PRKCD, SLC25A42, GANC, CD47, SLC7A5, MPG, SLC38A10, SLC35E3, IDH2, SPIDR, FBXL13, KCNN4, TIMP4, CEBPE, COL11A2, ZBTB38, TRIM38, MCCC1, GBA1, KLHDC7B, C11orf42, LMO4, CDH1, HIPK2, LRMDA, STARD6, PRKCZ, COMMD6, NEK7, CASZ1, GOLGB1, HDGFL2, MTIF2, IFNGR2, BFSP1, GXYLT2, GPR88, CDKN2AIP, KIAA1549L, BCL2, TMEM154, FAM107B, COX4I1, XPO6, PLEK2, GTPBP1, FBRSL1, ECE1, GFI1, SLC10A1, NFIC, PCGF3, HCN4, FAM216B, CCR7, APEX1, STX2, UACA, ARHGEF7, NFATC1, NUP93, TAF1D, OSCP1, PMFBP1, MMP17, TRAPPC3, ARFGEF1, PRPF8, ADAR, TACSTD2, TRPC4AP, XKR5, VDR, RB1, ABTB3, MYBPHL, NPFF, TTC8, THOC7, FOXK2, TP53BP2, CAP1, FNDC3A, DHODH, TRAPPC2L, PRR15, GSDMC, ZC3H18, KIF3C, SUMF1, XXYLT1, ST8SIA2, CEACAM3, FOXP1, HDC, PGS1, FILIP1L, OR2AE1, HPS3, ADARB1, APOL3, PIK3R1, GFPT1, TRIM40, BLCAP, BCAS3, SGK1, WDFY1, PLD1, SLC27A3, SOX6, NUDT1, P2RY12, LMNB2, TRIM26, POLE, TTC36, TOB1, S100A7A, GYG1, TSLIG1, CYB5D2, LRBA, ALDH4A1, PILRB, NUDT3, SMARCC1, PCTP, GP1BA, KLHL27, KIF5B, MISO1, MAP3K4, SCN8A, CCKAR, CCDC30, RPS15, CHST12, PLEKHA3, COL23A1, ANKRD11, LRRN4, ARG1, ILRUN, LRIG1, ADAMTS3, PRSS8, PROC, DESI2, HBP1, PI4KB, GALNT3, CUX1, RAB19, PGAM5, BEND7, ARK2N, RPTOR, SEC22A, CCNY, DYRK1A, FAM120B, CUL2, CPNE3, TNIP2, ST3GAL3, LSP1, DOCK1, DIP2A, CHRNA1, NCOA2, DQX1, OLFM4, APOBEC4, CSNK1D, ADI1, HHIPL2, GAS7, PARVG, MLC1, BCL2L15, KCNE1, PXDC1, NEDD4, CAST, TFDP1, MNAT1, NXPH3, COL9A2, SHE, RUNX3, CHSY1, GHDC, PEX14, PDK1, NCBP3, ZNF775, RBM19, IL1R1, RUNX2, NUDT16L1, S100A11, SIK3, AP1M1, ATP5MC3, ADSS2, VWA3B, TRNT1, FCER1G, COQ8A, TMEM100, SYNE3, TASOR2, UBE2O, SLAIN1, LBR, CNP, TRIM27, ALG6, WDR20, EEPD1, USP7, PMVK, FAM193B, CRAT, PIK3CB, VCL, CAMKK2, ATP5F1E, DENND3, ZDHHC2, HAUS6, NID1, MS4A3, SLC5A6, N4BP2L2, EIF3A, PRDM1, ZNF783, EMC8, SEC14L1, FBXO11, SLC16A6, PIP4K2A, MOB2, ADAM30, TPO, ASPRV1, SLC12A7, GALNT2, SYNPO2, ANKFN1, C7orf33, STPG4, PLN, PEF1, AIM2, WDR46, ANKLE2, SENP2, PINX1, COPS8, PPM1B, BDH1, SPATA3, TBCD, VSTM1, STAG1, SAMD3, GRAMD1B, ABCC5, MFSD2A, NADK, GPR161, CFL2, GAPVD1, TET3, DOP1B, MTG2, MINDY4, RAPGEF3, AGAP1, ASAH1, PRKG1, CPNE6, SPTBN2, RNF144A, TARP, NDE1, DYRK4, SLC15A4, SLCO4A1, SPG7, PTGER2, GNB1, ANKRD13D, MAEA, ZNF827, TEX101, RPL31, TMEM64, SLC16A3, CCNC, UBE3A, STAB2, SEL1L, RFX7, RYR1, ARHGAP18, HHLA2, GGA3, USP49, CHST15, ASB8, GSDMD, ATF7IP, SMG6, ADGRG3, ZFP36L2, BACH2, CCDC9B, MARCKS, ARNT2, FADD, EPHA2, RNASE9, CPSF3, LY6H, ESD, LDAF1, MBNL1, ZNF784, UNG, MYOM2, IQCE, GTF2IRD1, PLEKHM1, MMD, FDX1, ACAT1, PIK3R6, ZHX1, NUCKS1, RAB31, PDF, CITED4, CHI3L1, CHLSN, AMPD3, USP12, LNPEP, IRX3, PFKFB2, FEM1C, AVPI1, PPAN-P2RY11, ACACA, TRIM35, TEX2, SYTL2, TERF2, LDLRAD4, EHD1, DOK3, ST6GAL1, GALNT12, TNFRSF9, SGO2, PRXL2C, SUSD6, CRK, ITPR2, LAIR1, DUSP22, PDE6A, CDH24, SEMA4B, USP42, PCLO, PSMA1, PTPN9, PTGDR, ZNF385B, IRF5, CDA, PDCD1LG2, NQO2, NADSYN1, RHEB, TACC1, CCDC8, HSP90AB1, PGRMC2, HDAC4, PTCD2, CUL4A, PLAUR, ADIPOR2, MEPCE, CCDC126, CERS6, CEP162, KIAA0319L, STC2, FARSA, PPARGC1B, FAM13A, PSEN2, DGKD, TSPAN16, YRDC, TCF12, LCLAT1, COLGALT2, ELOC, DAPK1, HTRA3, ZSWIM9, ATP11A, SLC37A1, KLF11, DNAH17, WIPF1, DARS1, METRNL, PNRC1, UPP2, NECAP1, PHLDA1, EMSY, VMA22, ANXA13, PLPPR3, AK2, FER, STIMATE, SLC49A3, ZC3H7A, CFAP54, IRX6, BCL9, ATG7, RSU1, CDR2, CCRL2, IFT74, IL12A, TNFSF10, AP3S1, ZNF319, RNLS, MYOF, B4GALT5, SLF1, GPSM2, HTRA1, TTYH3, ERMARD, PCBD1, CHST11, UNKL, ARRB2, ANXA11, STAR, GNAI3, DCUN1D2, MYLK2, UAP1, SPRED2, MXD3, MAN2A2, H2AC11, LATS2, ZDHHC14, RAB2A, SPCS2, SPIRE2, STK24, DNAAF11, FAM131A, TRERF1, SHOC1, KCNQ1, LRRK1, ASGR2, PGGT1B, ATP2C1, FSCN3, DDX42, AFF1, RABGGTA, RYBP, ABI1, OIT3, ANTXR1, ITGB1BP1, ARHGAP31, CD83, NRXN1, C10orf105, AXDND1, VDAC2, METAP1, YPEL5, GMPR, ST3GAL2, TRIB3, SMG1, CMIP, FEZ2, BCL10, RASA3, QTGAL, NRDE2, TMC8, SEC14L3, AFF3, GTF2I, ZFAT, LRRC71, TMEM182, PTPRE, SRGAP1, LGALSL, FOLR3, ST6GALNAC1, MUTYH

Column: 13148_2017_339_MOESM4_ESM.xlsx-termMo_DMsites-Unnamed_7
Genes (971): ICA1, GPR171, FN1, EIF4G3, XCR1, RBKS, PITPNC1, TMEM245, ZNF644, SFXN5, RNASE7, MYDGF, TK2, SACK1G, ANKLE2, NCR1, GPRIN3, SLC49A3, FOSL2, CNTRL, PCK2, HTRA1, SLC16A4, USF2, ARRB2, HPS4, DRGX, FIGNL2, FER, LRRC71, TIMP2, LMAN2L, SLC27A1, FNDC3B, IL21R, IL18, OTULINL, LIPA, CCDC80, OGG1, MRPL33, TP63, MGAT1, LIMD2, CD300LB, LILRB1, THAP1, PCNX2, GTF2I, TIMM13, MFSD2A, IL18R1, COL4A1, UACA, DPYSL3, TNS1, ANPEP, CDKN1A, FAM120B, DENND3, UGP2, PROC, EHMT1, SCGB3A1, CPAP, RARG, ABHD6, FXYD3, LYRM1, OAF, DIP2A, C6orf47, BHLHA9, ARHGEF10L, MPRIP, AIM2, SPATA3, CIROZ, PI4KB, SLCO2B1, GTF2E2, TBC1D4, CHSY1, SPMIP3, PRLR, DCDC2B, RASSF5, KCTD6, CUL1, ROBO1, CACNA2D4, LGALS1, OTUB1, AUH, CCL22, FYN, SASH1, CYRIB, TCF7L2, MYO9B, RLBP1, ZNF385A, RARA, COMMD6, LAPTM5, THBS2, PRKD3, MCM2, SIGLEC16, DQX1, P2RX7, GPR26, SIPA1L2, KDM1A, PGBD5, PIK3CG, DBNL, CMIP, KIF7, MS4A3, ECHDC1, TMC3, HIPK3, CYB561D1, CLEC17A, SFT2D3, LARP4B, NUP210, SPI1, MAEA, KDM4C, ACVRL1, RAB11FIP3, LILRA6, HS1BP3, CYFIP2, N4BP1, FAM216B, ETV3L, MYO1G, DAB2, SLC38A12, CDCA4, SON, TM4SF4, ST3GAL1, NANOG, ARL4D, DNAJA2, SWAP70, SUMF1, BEGAIN, PPARGC1A, PDE11A, IFITM3, LYST, PAK1, STARD13, MAF, IGFL3, PDE6H, SLC11A1, PSTPIP2, IL10, NADK, MOB2, CALHM3, SLC12A8, P2RY2, CSPP1, BAIAP2, SAMD10, SLC16A6, PLET1, ARID3A, RAP2A, LYRM2, SCPEP1, HELZ, VPS25, ACACA, VDAC3, EIF3H, SLC33A1, NHLH2, IRF2, ZNF366, PCIF1, FOSB, BRF1, TBC1D1, MAP3K1, MEFV, OSCP1, IGSF8, YPEL5, GGA2, CD53, SMIM3, HMSD, GNE, SLC7A7, UBR4, ADAMTS2, TP73, IGF2BP2, TTC7A, DLX2, SLC34A1, LRRC74A, LGALS3, ARSB, SLC38A9, JAK1, PLAAT5, ZMYND8, EBF1, S1PR1, PHLDA3, EXTL3, HINFP, CCL21, APEX1, ITPRIPL2, NID1, MAP9, SETD1A, ADAMDEC1, MED21, ALK, DSE, TRIM10, ITGAE, GANC, ECM1, ST3GAL3, HPCAL1, USP49, SLC36A1, SLAMF6, SOST, HRH1, BMAL2, HAPLN4, TRIM38, LDLR, GGA3, GAPVD1, AP1AR, KYNU, RABGGTA, IFNGR2, LNX1, TSBP1, SMIM24, ABR, LGALS12, CARMIL1, ARAP1, KLF7, NLRC3, DISP1, OSBPL10, GALNT2, COL23A1, ANXA2, LPO, ARTN, LMO4, PTK6, TIPE2, CARD10, MYOZ3, TCAIM, CTAGE15, STON2, IGHMBP2, RFC3, DNAH1, GTF2IRD1, CAPRIN1, LAIR1, TMCO1, BOD1, ZNF691, HNMT, ADGRF1, APLP2, CAST, KRT80, MERTK, CYSTM1, TNFSF18, TRIM69, FAR1, CCNY, PNPLA2, CPNE5, RXRA, TSPAN14, TAB2, MALT1, LPP, CLDN16, FNDC3A, ADAM10, CARS2, PPAN-P2RY11, RNF217, PACS1, INSYN2A, LRP5, LEPROT, SPTBN5, TLE3, CARM1, GRB10, FHAD1, NOX3, CBLB, BRD2, IL1A, UBE2E3, MPPE1, PCBD1, FILIP1L, DOK3, P2RY13, FAM107B, PRSS23, ATL3, MMD, RBPJ, RFTN1, TMEM33, ATP8B4, WIPF1, DUSP10, RHBDF2, TPRG1, KARS1, KCNMB1, LILRB3, MOB3A, FOXK2, TMIE, GNA12, MEDAG, TRIM22, CD200, PTPRC, NRM, ARHGAP24, PLXNB2, ANK1, SENP1, KSR1, IL5RA, PRRT1, DDB2, TRAPPC3, ESM1, ABHD18, GNGT1, IGSF6, SEMA4A, TAF1B, AGPAT4, GFPT1, TSGA13, MYBPH, TOP1MT, NRCAM, GCNT2, ENTREP3, TNIP1, TNK2, ARHGAP26, TNIP2, TNFRSF19, MX1, SHB, CX3CR1, EVX1, TM4SF19, PDE7B, ITGB1, PISD, RERE, NPLOC4, DENND2D, CDH23, NUGGC, TARBP1, AGGF1, CTRC, PHLDA1, LRIG1, SMARCA2, ZZEF1, CCDC92, PDE10A, TVP23A, IRF1, GNLY, AHNAK, FANK1, NFIC, IFIT1B, ANKRD33B, HMGN4, KBTBD11, KCMF1, KL, TIGD2, FDX1, SEMA4B, EXO1, SLC51A, RGMA, KLHL5, DAPK1, MRPS24, ACTR3, FCAMR, ZNF608, CEMIP2, S100A10, XXYLT1, IGFBP6, BCAR3, AP3B1, CENPA, OPA3, CUL4A, CXCR4, CACNB2, REEP3, GDPD4, HTR2A, IGF2BP3, SPRY4, STK39, PREP, CPQ, CDC42EP2, TEX22, APOBEC3A, RABGAP1L, ASAP1, BLTP3B, CFAP92, SPRTN, EPHB3, NDRG1, IL12A, HMGCR, MS4A6A, ATP6V0A1, RREB1, ANXA11, SESTD1, SALL3, BTG2, CAPG, DST, RIN2, SPIDR, TBCD, POT1, KY, TBX19, PLEKHG3, CYTH1, AMPD3, C7orf33, CYBRD1, CHST2, SUSD6, POC5, RASA3, ZFP36L1, NME9, SEC22A, RSPH3, CLUL1, RIBC2, PEPD, ZKSCAN1, MAD1L1, TMX1, RAD23A, NCOA2, SERPINF1, ZFR, CPNE3, TGIF1, SRRT, IBA57, GATAD2B, TRIM27, SCMH1, IFT57, RNF145, SH2B3, SUB1, TAF5L, MLKL, ZSWIM6, C1QTNF7, CAPN2, FLI1, FERMT3, MXI1, LY86, SLC37A3, BEAN1, APOBR, MIB2, KRT36, IQGAP2, FCSK, NPTN, FARS2, DCPS, DLEU7, TEKTIP1, PLEKHG6, DCP2, STAB1, GAS7, SMURF1, GLIPR1, NAP1L1, LIMD1, TSNARE1, FCER2, LRP1, CD1D, SLC8A1, BMPR1B, SLC7A11, INPP5K, TRAF3IP2, ENAH, RAPGEF3, CTSZ, GBE1, ABCC1, RHBDD2, MICAL2, PTCD2, RNF11, UTRN, INF2, PDCD1LG2, PIWIL4, RAB43, FAM193B, VWA3B, SCAMP1, BLNK, CEP41, SSH1, RNLS, CEP72, PTTG1IP, SLC25A3, TSPAN3, CELF2, CBS, TRIM35, SKI, PITRM1, SLC4A4, FKBP11, MGAT4A, GPBAR1, LPCAT1, FANCA, AVPI1, NDRG2, ANKDD1A, MACROH2A1, BTC, LRCH1, SPMAP1, VGLL4, VWA5A, MEF2A, RBM47, CAT, E2F5, RHEB, RPTOR, FAM117A, LY6D, MXD3, S100A2, EXT1, IGF1R, RGS17, TTC8, EHF, SEC14L1, CYB561, GRAMD4, SIL1, LDLRAD4, TNFAIP8, ABTB3, TTC9, BDH1, NRN1, DMRT1, ZBTB7A, SS18L2, DTNBP1, RUNX3, LANCL2, TMEM100, TMEM182, ERCC4, CCNA1, CACNA1C, LRRC36, CBFA2T3, CD83, RGS12, ADGRE2, SETD7, IRF8, ANKRD28, C6orf136, ITSN2, TCP11L1, PIP4K2A, PGAM1, SEC23B, CORO1C, TNFRSF9, TNFRSF10B, VPS54, WDR49, SCIMP, CD300E, CIAO2A, SPRYD4, TBC1D14, KCNJ1, ERFE, PARN, GSE1, PHOSPHO1, VPS53, SORBS3, ZC3H12C, MYOF, FBXL13, ANKFN1, DOC2B, LTC4S, CPXM2, SLC25A37, CYRIA, ITGA4, TIFAB, VPS13D, PCLO, VDAC2, NOL7, GALNT14, SNIP1, ZCCHC8, CDH1, AK2, CD93, FMOD, SLC45A4, PDE6A, AMIGO2, SMAP1, TSHB, CTBP2, HAL, TPD52, BCAS3, CORO7, EEIG2, SCUBE3, DYNC1LI2, TPM1, SPIRE2, PRSS41, FAM20A, CD44, CYB5D2, TEX2, SLC25A24, GPR65, EHD4, HERPUD1, SLC16A3, CTSB, IQCN, GPER1, PLSCR1, BTN3A2, LAMP5, CD47, CARD8, ZC3H7A, KAZN, ICE2, SLC15A4, TUBE1, ZNF750, ARHGEF3, INPP5B, CCR1, MEF2D, TSEN2, HSD11B1, TREM1, LMNB2, CD36, C1orf174, BCL2L14, NDE1, MYO18A, ZHX1, PCID2, FAM133B, RBM33, CCL3, HIPK1, MAP3K14, FYCO1, RFLNA, CYSLTR2, ARID3B, SERGEF, TCF12, ZNF212, CAB39, RAP1GDS1, CLCN1, GHRL, RELL1, JPH3, ANAPC16, SSB, NRP1, BLK, BTF3, DPYD, SNX2, TBPL1, APBA2, EEF1A1, PALLD, SGK1, CRAT, PWWP2B, CAMKK2, IL17RD, CES1, NMNAT3, MAGI1, OLFML3, NLRP3, CDC42BPB, CACNA1D, NCOR2, CUL3, SOD2, PIGR, ADPRHL1, BCL6, MGA, SORL1, SCN11A, ACSM5, ZNF264, CCRL2, PROK2, SF3B4, PIPOX, F3, TRABD2A, CCDC174, SPATS1, CDH5, AIF1, ITGB1BP1, PLEKHG7, SLC38A10, SYS1, OSBPL5, CHI3L2, PVALEF, LBH, CHID1, ARFGEF1, MCOLN2, P2RY12, DDX17, SLC6A12, TMEM109, FCER1A, TCF7L1, ZNF469, MAP10, S100A14, TTYH3, SLC39A10, KIF13B, CD200R1L, PPARG, MSR1, CLEC2L, ADAP1, PDLIM7, HSPA8, RPS18, DTNB, CARS1, IGFBP7, CPEB3, TACC3, C2CD4B, AKAP9, FAM78A, ADCY2, DCLK2, SMG1, ANKRD44, VPS52, RAG2, SOX12, IFI44L, NUDT16L1, AFF1, CD101, UCP3, SLC29A3, TNFSF8, PDE3A, SLC9C2, RGL4, FBXL4, APMAP, RAB20, VCL, C1orf21, LAIR2, TRERF1, PPIF, KDM2B, ITPRID2, ZMYM5, MYBPC3, CUBN, ACSF2, ZDHHC2, ZDHHC22, UAP1, AKR1D1, LMO2, STC1, S100A12, SPRED2, PGGT1B, CHN2, PIK3R1, MCCC1, CDH9, TRHR, BCL2, DENND4B, RNF7, GLO1, IRAG2, PPP2R5A, HNRNPC, CFLAR, ARHGAP12, TMEM51, FAM13A, CDCP1, TTC21B, LILRB4, MDFIC, HDC, PLN, CD14, MACC1, ABCB9, TRAF6, ETV6, MYLK4, PPP1R27, SLC5A3, SMG9, SIGLEC7, BMP10, HNRNPH1, IER5, ACSF3, BCL10, HCN4, ZNF710, TUBGCP2, TRMT10C, MYO1B, MTG2, CLINT1, CRLF3, QTMAN, ACSL1, JAML, SPECC1, FOXK1, DENND2B, CD55, NUDT1, IQSEC1, DCUN1D2, ST6GAL1, ANAPC10, RCOR1, UNG, BPGM, PTPRJ, ASGR2, CHST15, MCM3, CDS1, SCN4A, ANKRD62, RSAD2, SYTL3, S100A6, MYL6, MAGEF1, DNMT1, PIK3CD, RFFL, IRAK1BP1, TECPR1, KIAA0930, FCER1G, PLAAT4, THEM5, IFFO1, PLEC, KAT6B, TOM1L2, TRIM34, RIPOR2, CD86, SHTN1, SVIL, EPHA4, SRP9, PITX1, NAT2, DYNC1H1, ZNF516, HS6ST1, ERICH1
